Source: Rummagene, which extracts columns of genes from supplementary tables. Genes are given as human symbols even where the study used another organism, and not in the table's order.

Genes (9): IL10 SPP1 RUNX2 COL1A1 IL4 GAPDH NOS3 ANGPT1 VEGFA
Column: mmc1.docx-0-Genes

Paper: PMC12149584
